Paper: PMC6008762
Gene lists read by software from the paper's tables and supplementary files (Rummagene). Names were converted to human gene symbols, whatever the organism studied; row order is not kept.

Column: MI2018-8354902.nxml--Type
Caption: by comparing with the beginning values, and results of paired t-test were shown in **Table 3**  Results of comparisons with the beginning values and cytokine classification according to dynamic changesP < 0.011CXCL8/IL8IL10CCL5/RANTESCXCL4CXCL10CXCL132TNF-alphaGM-CSFIL-1 betaIL4IL17ACXCL12/SDF-1 alphaCD403IL2IL15IL22CCL2CCL13CCL22Galectin-3bp4CCL18CCL27CXCL1/GRO alphaCD27B7-H1/PD-L1/CD274MIF5IL1 RIIIL23CCL4CCL7CCL116IL5IL6 R alphaIL19CD14CD30CD56MPO
Genes (27): CCL11, CCL13, CCL18, CCL2, CCL22, CCL27, CCL4, CCL7, CD14, CD27, CD40, CXCL10, CXCL13, IL10, IL15, IL17A, IL19, IL2, IL22, IL4, IL5, MIF, MPO, NCAM1, PF4, TNF, TNFRSF8
